Paper: PMC8087683
Source: Rummagene, which extracts columns of genes from supplementary tables. Genes are given as human symbols even where the study used another organism, and not in the table's order.

Column: 41467_2021_22625_MOESM4_ESM.xlsx-Supplementary_Data_9-Gene
Caption: diagnosed patients, and re-analyzed patient RNA-Seq libraries from The Cancer Genome Atlas AML (TCGA LAML)**1**  Supplementary Data 1-28
Genes (43): ASXL1 BCOR BCORL1 CALR CBL CEBPA DNMT3A ETV6 EZH2 FLT3 GATA2 IDH1 IDH2 JAK2 KDM6A KIT KMT2A KRAS MPL NPM1 NRAS PHF6 PRPF40B PTEN PTPN11 RAD21 RUNX1 SETD2 SF1 SF3A1 SF3B1 SH2B3 SMC1A SMC3 SOCS3 SRSF2 STAG2 TET2 TP53 U2AF1 U2AF2 WT1 ZRSR2

Column: 41467_2021_22625_MOESM4_ESM.xlsx-Supplementary_Data_11-Gene
Caption: diagnosed patients, and re-analyzed patient RNA-Seq libraries from The Cancer Genome Atlas AML (TCGA LAML)**1**  Supplementary Data 1-28
Genes (5): BCOR BCORL1 CEBPA SH2B3 WT1

Column: 41467_2021_22625_MOESM4_ESM.xlsx-Supplementary_Data_12-Gene
Caption: diagnosed patients, and re-analyzed patient RNA-Seq libraries from The Cancer Genome Atlas AML (TCGA LAML)**1**  Supplementary Data 1-28
Genes (12): BCOR BCORL1 CEBPA DNMT3A GATA2 KIT RUNX1 SF1 SH2B3 SMC1A STAG2 WT1

Column: 41467_2021_22625_MOESM4_ESM.xlsx-Supplementary_Data_17-Gene
Caption: diagnosed patients, and re-analyzed patient RNA-Seq libraries from The Cancer Genome Atlas AML (TCGA LAML)**1**  Supplementary Data 1-28
Genes (5): BCOR BCORL1 DNMT3A GATA2 RAD21

Column: 41467_2021_22625_MOESM4_ESM.xlsx-Supplementary_Data_18-Gene
Caption: diagnosed patients, and re-analyzed patient RNA-Seq libraries from The Cancer Genome Atlas AML (TCGA LAML)**1**  Supplementary Data 1-28
Genes (7): BCOR BCORL1 DNMT3A EZH2 STAG2 U2AF2 ZRSR2

Column: 41467_2021_22625_MOESM4_ESM.xlsx-Supplementary_Data_25-Gene_Name; 41467_2021_22625_MOESM4_ESM.xlsx-Supplementary_Data_25-Ensembl_Gene_ID
Caption: diagnosed patients, and re-analyzed patient RNA-Seq libraries from The Cancer Genome Atlas AML (TCGA LAML)**1**  Supplementary Data 1-28
Genes (14): AGRN CALCRL CCDC6 CD109 CERKL CPNE3 MBNL1 MICALL2 SAMD11 TMEM273 VSTM1 XYLB ZNF883 ZSCAN25

Column: 41467_2021_22625_MOESM4_ESM.xlsx-Supplementary_Data_27-Variable
Caption: diagnosed patients, and re-analyzed patient RNA-Seq libraries from The Cancer Genome Atlas AML (TCGA LAML)**1**  Supplementary Data 1-28
Genes (24): ADGRG1 ASXL1 BAALC BCAT1 DNMT3A EZH2 FLT3 IDH1 IDH2 KIT KRAS MECOM MN1 NPM1 NRAS PTPN11 RUNX1 SETD2 SF3B1 SRSF2 STAG2 TET2 TP53 WT1
